Paper: PMC11830314
Source: Rummagene, which extracts columns of genes from supplementary tables. Genes are given as human symbols even where the study used another organism, and not in the table's order.

Column: mmc2.pdf-1-Aster-A
Genes (5): GRAMD1B, GRAMD1C, OSBP, OSBPL2, STAR
